Paper: PMC7529878
Gene lists read by software from the paper's tables and supplementary files (Rummagene). Names were converted to human gene symbols, whatever the organism studied; row order is not kept.

Column: v1.xml-TABLE_1-A
Genes (5): BIN1, CD2AP, APOE, SPOP, SPTA1

Column: v1.xml-TABLE_1-B
Genes (5): CD2AP, AR, APOE, SPTA1, BIN1
